Paper: PMC9991002 (part 6 of 6)
Gene lists read by software from the paper's tables and supplementary files (Rummagene). Names were converted to human gene symbols, whatever the organism studied; row order is not kept.

Column: supplemental_table_s5_ddac264.xlsx-DEXSeq_gp1-Unnamed_1
Caption: are potentially contributing to EDMD, given their functions. All results can be found in **Supplementary Material, Table S5**  Click here for additional data file
Genes (2286): STRADB, NR2C2, KCNMA1, AGTRAP, CAAP1, TYW1, RPL38, CSRP2, HPS5, CYBRD1, SPRYD7, PLIN4, STC2, NEXN, MRPS18C, PMP22, MDN1, TKT, FCGRT, DTWD1, RBFOX1, PTCD3, ETV1, SLC20A2, HSPA4L, LARP6, CYREN, CDK13, DCHS2, DNAI4, VPS13C, PLCXD1, BBS9, MFF, MPZ, SUPT3H, CSNK2A1, PRICKLE2, SS18, RPS27, ZNF444, LARP7, FOXP1, USP36, DPYSL2, FASTKD2, PCMTD2, TRAPPC3L, MTX2, TSPAN3, SGSM2, TCEAL4, SRRM2, TNFAIP8, TRA2B, LGALS1, FPGS, DDX17, UAP1, CACNB3, SVIL, DCBLD2, SYTL2, GSDMD, PLBD2, PPP2R5D, RAB21, DENR, GTPBP8, VPS26B, R3HDM1, SNX12, CD47, PAIP2, CFAP57, NAALADL1, ITPR1, BTBD7, TIMP1, GGA2, RGL1, RBM28, HSP90AB1, RMND5B, RAE1, ARHGEF2, FRMPD1, TTC14, ABR, SIN3B, ARMCX6, ADD3, ZNF718, USP38, CRLF3, DDX31, SGCE, ESYT2, SHPRH, GNAS, YWHAB, PLEKHA1, EML6, DAPK2, VWCE, YWHAZ, RIOK3, SHLD2, BCL2L1, SLC25A44, PPM1F, CDC37L1, HMGB1, TBCK, SAMD11, COPZ1, CCDC88A, VGLL3, UBB, GOT1, SKIC8, HNRNPR, PRKAA1, VTI1A, ARID4A, SNRPC, GRIA1, CD44, COL1A2, FTCDNL1, PSEN1, KCTD18, BLTP1, FAM177A1, TTC8, SCAND3, MYH7B, TP53, RAB2B, NBPF14, CHI3L1, RALGAPB, PRRX2, SULF1, FYN, ERRFI1, CYP2E1, STK25, HES6, CRTAP, CREB5, GPR107, PTS, LRIG3, SLC37A3, CCDC71L, PDCD11, NHLRC2, MMP24, FRMD6, CCNL2, PLOD2, ZC3H7B, PKN3, SDCBP, SMAD7, NEBL, MCU, SETD5, COPA, BTBD3, CLTC, ZCCHC9, WTIP, INO80E, MYH3, MX1, PTPN18, CCT5, VDAC2, MTMR1, PPP1R12C, CMC1, DYNLL1, CNIH4, TMEM59, EIF2B2, RPS6KB2, ZC4H2, PSMD6, UTP6, ATL3, FNDC3A, ACSL1, STAMBP, XPOT, PEBP1, NSMAF, COL12A1, LIG1, ZFAT, DEF8, DNASE2, OSGIN2, BZW2, ITGA3, PFKM, CFH, S100A16, DMXL1, TEFM, RNF167, PSMB7, SNRNP40, UPF3A, JADE2, VEPH1, EIF3D, AMMECR1, FDX1, SPON1, DOCK10, MEIS3, ARMC9, CCDC28B, PRKDC, CMIP, YBX3, HSD17B7, PDE5A, RBM25, RIN2, CHID1, PIGF, TMEM220, DECR1, ATP2A2, SHISA5, SCYL2, ACTB, MAT2A, MINDY3, GLE1, NEO1, ZNF880, CNNM4, MSRA, ZNF667, JMJD1C, VCP, CCDC152, RAD9A, BMP2K, CNOT2, BRD10, MYL4, CASQ2, ZP3, CACNA2D1, OPTN, ARHGAP26, UBXN4, MCUR1, FREM1, PTK2B, MDM4, UBL5, TNPO2, IFITM3, KTN1, MARK3, ERI3, TXNL1, ZNF528, CD81, WBP1L, ADCY2, RPS19, MOB2, GXYLT1, PIGL, SPAG8, ZNF273, BICC1, UNC13B, IGFBP2, FTO, ELOVL6, MKRN1, FAM174A, GYPC, MTIF3, ZCWPW1, CTNNB1, DNAJC21, BAX, TP53I11, ADI1, CLPP, EPS8L2, PRR3, P2RY12, ACVR2B, C2CD3, SPON2, FXR1, LAMA3, MYEF2, SLC25A5, MED27, RBM3, GUK1, PDE8A, TRIM65, TMEM181, IRF3, TSLIG3A, UBE2R2, UBE3C, CNN2, PRPF40A, N4BP1, LAMTOR5, PFN1, MKNK2, REEP1, RPL41, GULP1, CHTOP, SPIRE1, DGCR2, BAG5, BCHE, NHLRC3, NUDT7, PSMD14, PPME1, UTRN, SRSF8, TAPT1, CHD6, MED16, EPHA2, PDIA4, PYROXD1, STAT6, BNIP2, UBXN7, GOLGA8A, CDC16, HMGA2, AHI1, ZFYVE16, TET2, FBXW4, B2M, FAXDC2, EIF3C, OTUD5, CLEC2B, DDX6, CEP152, DFFA, CSNK1G3, RPIA, ARHGEF7, PWWP3A, PSCA, FNDC4, SYMPK, PAMR1, PAPSS1, NDUFV3, NEIL1, PPP2R3B, SH3BGRL, ANO10, LUC7L, TRAPPC2L, STAC, NCBP1, PRKAB1, PID1, PAX8, CRIPT, GOLPH3L, CD36, NPHP1, EMP1, TUBB6, KDM4B, LYRM2, WDR13, YBX1, WIPF3, ICE1, ATG10, RHOBTB3, AGPAT3, ANGPTL2, CHPT1, KLHDC2, HACE1, CAMK2D, METRNL, ZNF33B, GPX4, XPO1, EMB, ITGA5, SMPD4, APBB1, SHISA4, ANXA6, CRIM1, TFDP2, SNRK, RPS9, TXN, GPC6, NMD3, FSTL3, TNPO1, TNRC18, KLF3, ZC3H8, ARHGEF12, CTU2, LTBP3, RAB18, TMEM259, CPSF4, EEF1D, DDX49, ACAP3, FBXW11, TBC1D23, FDFT1, RALBP1, PARP3, MLLT10, NPLOC4, DYRK1A, CFL1, ANKRA2, CTBP1, KANSL1L, NECTIN2, FLNB, PKP4, TMEM50B, TRAK2, FH, ASAH1, CD72, ERP29, PTPA, MTMR14, NUP88, MCM5, HSPG2, NAA25, ZC3HAV1, AK2, RPS6KA5, C8orf34, RPL37A, APP, RPL29, UQCC2, SMYD2, SERPINB6, INTS8, RTRAF, FAM171A2, ZHX3, YTHDF3, RALY, TMSB4X, NAP1L1, ZFAND2A, VAC14, CCND2, GNAQ, KLHL26, TP53BP2, TARBP1, IQSEC2, KCTD16, LMTK2, SLC44A1, AK5, PTPRS, NCBP3, ZDHHC3, RNF214, UBE3D, ANGPT2, TUBA1C, UTP20, IFI44L, RELB, PIP5K1A, MAPK14, LYPLA1, GLRX3, HYCC1, HYOU1, SIAE, PTCD2, ENTREP3, CCT2, ARRDC4, GDAP2, AVL9, EHBP1L1, PCMT1, ZDHHC2, ARID1B, CSTF1, CD151, EIF5B, SRPRA, USP34, JKAMP, NPR3, ZBTB44, MAP3K8, TRIP10, RUVBL2, CSNK1G2, PLCE1, ZNF93, DUSP11, ASCC3, FKBP8, PEX1, PUF60, TNNI2, SYNE3, ARHGAP12, GLS, QTMAN, QSER1, OSBPL8, SCPEP1, BBX, SAR1A, SGPL1, SVEP1, SEPTIN9, BRD4, KIF23, RPS4X, CNN3, TXNRD1, FLRT2, JPH2, SLC49A4, MRE11, TMEM184C, SHFL, P4HB, PIEZO1, UGP2, TAF1, MGP, LIMA1, HDLBP, METTL5, HNRNPAB, LGALS3, SMARCD3, CEP95, MTF2, POLR2G, PDK1, HNRNPF, MYO5A, MAST4, FHOD1, SLC66A2, BAG2, SYNJ2, APRT, ABCD3, ERCC6L2, LYPLAL1, PSMB1, PRG4, SRSF7, NKAPD1, NEDD1, PPP1R12A, PTRH2, GOLM1, SLC35B4, APLP2, TRIM69, GFM1, DEGS1, KAT8, SMYD3, DR1, KANSL1, GCAT, DERL1, TCN2, RBM12B, TCAF1, AGO4, CEP83, MRPL32, TOM1L1, MTHFR, NDUFAF7, METRN, ZNF644, HARS1, CD63, RPUSD4, ETFDH, NDUFAF6, MGST3, ERC1, INPP4A, FIS1, PACS2, ORC3, LY6E, DNAJC19, ZDHHC7, FAM216A, CBL, TAMM41, TAX1BP1, DGKI, BUD31, PARP14, EIF1AD, DEDD2, GRIP2, COL24A1, CAPN7, MCPH1, ADCY3, CDC14B, NUP205, LRP1, SLC35F5, ADAMTS6, NPAS2, CCDC14, FARP1, UQCRC2, TRIO, CBLN3, PCED1A, CCNI, EIF4G1, ZZZ3, ANKZF1, CDT1, RIPOR3, S100A4, LMO4, PPP2R1B, SULF2, VSIR, CTDSPL2, ABITRAM, TMEM65, TGFB1I1, CLINT1, ATP6V1C2, OSBPL3, TAMALIN, USP53, ZBTB46, EIF3J, OGN, WDR33, MIOS, MMP14, HOXC11, PCDH18, PGM1, TPI1, FAM234B, NBPF19, BOD1L1, GPNMB, TAFA2, GANAB, CD24, LOC102724560, RARG, CNOT12, SCRN1, FAM120AOS, PPA2, TOR1AIP2, FGF7, SNRPB2, PHC3, TSC1, PHF20L1, SLC8A1, LY6K, IARS1, PLRG1, MLLT6, EXOC7, SIAH2, VSIG10, ZNF302, SOCS5, TNS3, MTERF4, DIS3, CNOT3, SHISA9, ARHGAP21, SEC13, ANKRD44, PDHB, SPART, PSMD1, FUS, S100A10, RXYLT1, GARS1, MRRF, MAP3K4, AMFR, OAZ2, AMD1, FRAS1, CYB5R4, TMTC1, CARD8, GRSF1, LRRTM2, ANK1, CALD1, TBPL1, ALOX12, GDI2, ARHGAP32, TSC2, STK3, COQ6, CD82, CPEB2, MTHFD1L, EXOSC1, ACSBG1, FBXL5, DAZAP1, AKR1C2, SPIDR, PTP4A2, SLC11A2, SRSF10, PADI1, OBSL1, CELF2, TNS2, FZD3, TMEM140, NEK6, CCZ1, SMIM19, PIAS1, ZFHX4, EVI5, PSMD4, SLC4A4, CFAP92, AIMP1, SMPD1, MEAK7, LGALS3BP, NBPF1, RAPH1, ANAPC5, CEP290, BCAP31, ELMOD2, SETDB2, SPOP, ATF7IP, SERTAD4, PRMT7, COG5, RGS14, SHQ1, RHOA, NIPBL, FLVCR1, DMAC2L, NCOR2, FOXO3, RASSF3, ARPC2, WDR27, STK24, CCND1, PAAF1, COL16A1, IGFBP6, GPX3, CRELD2, HTRA1, CYLD, SLC25A35, CSF1, PSIP1, FOXK2, IL17RA, DENND4C, LMAN2, PRUNE2, CDC42EP2, TLE5, GET1, RTTN, PDLIM3, PDXK, ATF4, ITGA7, CDK11B, CDKL1, NUP42, HMBOX1, GTF2IRD2, TMEM64, NBEA, PARP4, SH3YL1, CTTN, WTAP, POLR3E, IGFBP3, TRIM38, PAWR, OSCP1, EXOG, NAV2, FANCC, RNF217, HMGCR, MDH1, ODF2, UQCRB, MTMR3, ARCN1, KCTD2, ZNF22, PSMC5, BZW1, PDGFRB, EOGT, NOL7, HAGH, B3GNT4, ABCC2, UFC1, SS18L1, CWF19L1, PUS7L, UQCRC1, AKAP10, EML4, ADGRG6, PBX1, GNRHR, DCP2, ATM, TPD52L2, CCDC90B, BLCAP, C6orf89, AP4S1, TANK, SF3B2, FBLN5, PTER, RARS1, CIMIP2B, RPS4Y1, PSTPIP2, TUBE1, INTS6, SMARCB1, ACOT2, KIDINS220, NFIX, MYSM1, MLEC, ADGRA3, B4GALNT3, BSG, OSGEP, GAPDH, UBE2J2, ARL16, FERMT2, OPLAH, TTC28, RFX3, ZMYM2, RBM17, ING3, TJP1, MMP16, CXXC5, CCDC80, ATP5MC1, PTX3, TNFAIP2, PIH1D1, TM6SF1, DCAF6, LXN, GMPS, CDKN1A, DBI, ENY2, RIOX2, LRRN4CL, TMEM80, IFFO1, ITGB1, DES, LMNA, WDR4, MEA1, HAS3, GNAL, SELENOP, ELF2, NUBPL, NSUN2, RPLP1, CSAD, GFRA1, JAG1, CAMK2G, CHRNA1, RPL7, PIGN, EIF3E, CEP170, CRAT, GPBP1, EDF1, MYDGF, PDXDC1, HIC1, CYB5A, CDH15, PLOD3, GATD1, NLN, NIBAN1, ERBIN, SUPT20H, HSPA4, DACT1, ARHGAP44, FNDC5, SRSF9, ARHGAP5, TMEM120A, DNM2, ANKRD28, RAB2A, JSRP1, HNRNPC, POLR1G, RPS26, NIN, MTX1, RNF115, UROD, CRYBG1, FN1, MAN2C1, C5, C12orf60, FBXO3, CLCN5, TOR1AIP1, PPP1R2, USP47, PTK2, SDC2, UBQLN1, SLC44A2, ETFRF1, PSPC1, SPECC1, RHOQ, CASP4, GFM2, POLR2E, ZC3H14, SCX, GTPBP1, CDKAL1, TFG, NAV1, RARRES1, XPNPEP1, PRMT2, MAPK3, PLIN3, WWTR1, CLTCL1, DTNA, FBLN2, NBPF15, RUSC1, GLIS2, C1orf54, ARMCX2, GATM, UBR1, ITPK1, UBR3, KAZALD1, VIM, GPC1, CHAMP1, STMP1, ERGIC1, XIRP1, ATAD1, CSDC2, UBE2G2, AP3D1, RND3, ATP2B1, FADS3, BCLAF1, DOCK11, HIBCH, WIPF2, PDCL3, GSTP1, MRPL52, VMA21, MRC1, TMEM119, PRCP, PIAS2, SH3D19, CENPO, EVC2, SNED1, AAMP, DOK4, DCAF5, ANP32A, PLEKHG4, EPB41L5, UBE2E3, SLC2A5, PNPLA4, MUSK, MAPK10, GLUD1, MSL1, SPATS2L, PARD3B, TNNT1, SMC6, TDRKH, ARMC8, STAT2, SETX, C4B, SRP68, TRMT13, RBM39, ITGB3BP, FBXW7, CERS6, SMURF2, FBXL2, ANKS1A, GRB10, PLK3, SPNS2, CCM2, MRPL13, EEF1A1, COQ8B, TIAL1, STK40, SPG7, PSMA4, TNNI1, LYST, CAB39, CAPZA1, ACSL5, NNMT, FEZ2, BAZ1A, GPALPP1, MYH7, KDM3A, IFT46, MRPS7, RPS24, RPS6KC1, AASDHPPT, DYM, DAPK1, TSNAXIP1, TEX10, IFT25, FAP, CCDC159, DGKZ, CCNC, TTC7A, TM2D1, NAP1L4, FAM20A, KIF13A, FRMD3, ITGA9, FKBP10, LRRC28, DYNC1I2, MAPK7, BLMH, ATP9B, ROMO1, EEIG2, PSMA5, CYB5R2, COL1A1, ALYREF, EGLN1, LMBR1L, SERBP1, CFL2, STAG1, RBM33, NAE1, ATG14, CDNF, RUNX1, ARFRP1, PKD2, CELF1, NAA50, TRPM7, NIT1, PPIA, MED15, EBAG9, DAAM2, CCZ1B, ACTR10, DIDO1, LPAR1, TAGLN, FAM3A, SMARCAD1, DLGAP1, ATP1B3, ATN1, KIFC3, RASSF8, SORBS2, RIOK1, TAP1, PHF14, MEF2D, RAB22A, TBCD, BRAF, KAZN, ABCC9, AQR, UBE2D3, CCDC150, MYL9, SESN3, PDZD7, RBM26, IRAK1BP1, NUDT1, SELENOO, FRMD4A, UBE2Q2, FXR2, SUCLA2, ISYNA1, SCAF11, SREK1, NCBP2, RPAP2, MMP23B, DDHD1, CREBBP, PRKCZ, BACE1, ZFTA, PRDM2, MYL1, WARS1, ATXN2, TMEM263, VPS8, DBP, PRKCSH, MED28, NDUFA10, PIGP, MTREX, ZFP1, ARHGAP27, NPEPPS, SPAG7, COMP, LAMA4, ITGB1BP1, WSB2, ATG12, EMC8, LOX, EIF2AK1, MGST1, RECK, TRPM3, AZI2, ABLIM1, PIM3, DCTN2, RPL31, METTL3, SCOC, COXFA4, ACTR3C, CALM3, CCT3, CDC42EP3, UGGT1, HSPA5, LDLRAP1, CBFA2T2, CDIN1, ZNF451, HADHA, TEAD1, DDX18, WIPI2, PTGR1, SENP8, SLC38A2, ACVR2A, ANKRD6, RPL24, UCP2, TCF12, ZNF623, CTBP2, STARD13, STARD4, PRKG1, ENO3, NAA38, NCAPD3, DLG2, SDK1, C1orf56, EXOC4, GATB, POGLUT3, GAREM1, CLK1, CAST, CASP7, CDS2, RAF1, ILK, CYB5D2, XRCC3, LRMDA, RCN2, ZBTB38, EMP2, HGSNAT, PLEKHA4, MRPL49, GLRX2, NUDCD3, ACAT1, SOS1, TPM1, C5AR1, MEIS2, EMILIN2, MYH4, RPAIN, AAGAB, DMXL2, VDAC1, SMG6, RIPK1, PLXNA1, ACYP2, MYO1C, SUDS3, NPC1, SRSF11, THOC2, VKORC1L1, ADAM9, ZFR, RPS7, SLC25A1, PPFIBP1, OGA, ANXA1, SKIC3, ZNF274, SMARCA1, SEC63, CDV3, HDDC3, XYLT1, ANKRD13D, UBA5, LAMC2, RGMB, GPBP1L1, SMARCA2, BECN1, PSMG4, ZEB1, CDK17, CMPK1, TNNC2, PLXNA2, LARS1, MRPL18, DNAJC13, MFAP5, PKM, RPL9, TPM2, MYH8, UHRF2, RUNX1T1, EZH1, LANCL1, TIMP3, MTHFD1, ACACA, FAR1, CHTF8, NUCB2, TSPAN17, BPNT2, DMAP1, MISFA, B4GALT5, GUSB, ARHGAP24, AK9, METTL9, ATP9A, PLPP5, CTSC, CUL3, MYL5, CHD3, HNRNPA1, PDZRN3, COL11A1, C9orf85, MYL12B, NMRK1, MCFD2, GLMP, SSBP4, COMMD6, TUBB2B, GOLGA8B, LRP12, IMP3, RFC5, RPL12, ZBTB18, HEXB, TRDN, PDE7A, HNRNPH1, LZIC, DEK, EBF1, AP4M1, DNAJC2, ZNF543, YPEL5, RMND5A, NBPF9, SLC39A10, AP2B1, DYNC1H1, EPM2A, MBOAT2, ANKRD17, ZNF74, SYDE2, COG2, THBS1, P4HA3, KDM5C, TMEM182, BAD, RPL15, CENPV, FGD4, TGFBR2, CHLSN, NCAM1, OTUD4, CEP295, PRPSAP1, RREB1, CTSZ, PDE4DIP, USP7, RPS27A, FLNA, NEDD4, IP6K2, SNX18, S100A6, ACTR8, ARHGEF28, KDM5B, TASOR2, DENND2B, EPS8, ARHGAP29, PANK4, NFIB, MGA, PGM3, PHKB, PCDH9, FAR2, TEAD4, UACA, CAV2, POLR3A, PODN, CHCHD10, SLC3A1, MOGS, CLEC16A, RPL19, RB1, AP5M1, RNPEPL1, UBE3B, ALDH7A1, DNAAF8, TNNC1, NEGR1, MID2, MRAS, TRPM4, CAPZA2, CCNY, NOPCHAP1, ARMCX3, FGFR1, FAM13A, NCSTN, ENO2, ABCA8, LRRC37A2, NUB1, SDHC, SUGP2, SLMAP, JUP, ENDOV, TMT1A, ZFYVE19, RUFY3, FEZ1, SERINC1, TSLIG1, FBLN1, ATF6, BNIP3L, NARS1, DOCK9, RGS9, SMG7, LCOR, TM9SF4, MBD1, SORT1, STAT1, C15orf40, HNRNPU, M1AP, ASPSCR1, VPS37A, SCG5, COX20, CLASP2, ITGB5, ARL17B, MYLK, DIP2A, TUBA1B, MPC1, PRKAG2, ULK4, BLTP3B, ARHGAP18, MCC, SYNE1, MRPL21, RHOT2, SERPINH1, EPB41L4A, FGF14, PLD1, TRABD2A, AKR1C1, LRRC42, MPDZ, TTC3, CFAP44, PBX3, ARHGAP45, RELN, PPM1G, GREB1L, KDM5A, TRMU, CHP1, SATB2, SEPTIN2, GBE1, CEP70, CCDC200, EIF4E2, B4GALT2, ECHDC1, PPP6R3, UBAC1, MORC4, HERC4, QKI, AKAP6, NREP, ATP5F1B, PHTF1, PITPNA, PLTP, ANKS1B, CEPT1, SLC7A7, SLC12A6, ZNF530, SEM1, OAT, ENAH, TP53I13, GPCPD1, ZNF584, CAPNS1, GRIA3, RNF141, AKT2, SPCS2, LYRM1, ZXDC, RFX5, ATMIN, EHD1, FLII, NDUFA3, CDKN2A, TMEM161B, RRAS2, ZNF217, ALG2, SGIP1, NBR1, OGFRL1, GSPT1, GALK2, DYNC1LI1, NAGK, FRA10AC1, RNF139, CIDEB, CEP57L1, FANCI, WIPI1, PLCB3, MTSS2, PKD1L2, MAP3K7CL, FBN1, RNPS1, NRSN2, ATXN7L1, CLIP1, POLR2B, TRIM28, LUM, HIPK3, PTPRG, CALR, TSC22D2, ATP6V1C1, NIT2, FRYL, PYGL, SUB1, A2M, CNTRL, MRFAP1, MAGED2, GPR137, POLR1D, CAMSAP1, SMIM12, RASSF1, CYRIB, MIA3, METTL22, PSMG3, PDGFRL, DPP4, DLD, PLXNC1, RBIS, PDE4B, RASGRP3, MLF2, UQCRQ, LTBP4, TMEM165, KLF9, FHAD1, SLC25A25, ELL2, NEK7, ZNG1E, SLC4A7, PLEKHO1, MAP2K3, HABP4, CCDC110, AKR1B1, CREG1, ACBD3, NFX1, TRPC1, H4C8, HSPA12B, HADHB, PPP3CB, UGDH, MFGE8, DENND5A, CDYL, BRWD1, RPL37, DYNC1LI2, AGO1, HDAC7, IGSF10, NAV3, ZNF846, HPS3, TDG, ENO1, ACO2, ZNF300, ARPC5, RECQL5, CLNS1A, PRR16, ARRB1, ANK2, POGZ, PDE1C, ATG16L1, TMTC3, CASK, PCNX1, QTRT2, UBA6, OCIAD1, TMEM248, EARS2, ATP5MJ, VAPA, SMIM8, NDEL1, FHIP1B, PPP1R1B, HDAC5, ATAD2B, SLC25A22, ZNF106, RLIG1, MON2, GPSM2, RANBP17, ADARB1, COPG1, PRPF38B, RPLP0, SLC9D1, NUTF2, SMAD2, TACC1, CAPG, MORF4L1, ALPK1, NUP153, RCAN1, EVA1A, POLR1B, NAALAD2, THAP3, NDRG4, PCYOX1, SLC38A10, SETD7, ZNF621, RERE, ACP1, AP1G1, MYH9, C12orf75, CAPRIN1, IPO9, MYH13, CMSS1, C19orf12, IL18BP, CRLF1, PDZD2, AUTS2, FBXL4, SLF1, BIRC2, RB1CC1, ANXA11, HP1BP3, HSPH1, PDE3A, RABEP1, ZEB2, GTF2A2, TMEM44, PCM1, COL5A2, TSPAN14, TNFRSF1A, TAF5, WASHC4, PCNX4, RMDN1, RSRC1, LCA5, PIGB, BTF3L4, CNOT1, COX7A2, FKBP9, PIKFYVE, RBM45, DPP9, ZNF76, CENATAC, HEG1, OXR1, ST3GAL5, GRINA, PAPOLA, MYO1B, ASAP1, EYA4, DRC8, ARHGEF3, SEC24B, NRBP1, HIKESHI, MRS2, BRD7, COMMD2, ACTA2, PHF3, SPARC, ELP4, PRX, TMEM218, TGIF1, TPP2, LRIG2, C14orf119, RPL6, SLC1A7, TMEM138, ATP5F1A, ELOVL5, NEK10, SPATA6, TXNL4A, RNGTT, WWP2, SLC3A2, ALG13, RAB13, MTCL1, ACIN1, TIMM44, PPP2R1A, CTSB, HS6ST2, ITM2B, RAD23B, SKA3, TSPAN5, TCEAL9, CAPRIN2, B3GALT9, RPS5, ANXA4, DLG1, LAMB1, RUVBL1, PIGO, SASH1, GTF3A, RYR1, ENOSF1, PALM, NGLY1, D2HGDH, DVL3, IQCB1, RARRES2, GYS1, NKTR, SLA2, ANXA2, NF2, CRYBG3, SPTAN1, RNF123, ANKRD1, AASDH, TIMM50, TMEM134, GNA11, RAPGEF1, ATXN7L3, FAM131A, JUND, SLC35E2B, PPP2R3C, RBMS2, MAPK8, AKAP1, ANTXR2, DDHD2, AXL, SELENOW, NTPCR, NSF, SAMD4A, TRAK1, ERICH1, MYOF, MRPS27, TNS1, COL21A1, SFPQ, PTBP2, AFG3L2, SEC23A, DNAJA1, LGR4, ACTC1, PSAP, TYW5, FAT1, XTBD1, NEB, EAF1, MORF4L2, KCNIP3, USP19, IFT122, C1orf198, EEF2K, ANKLE2, IL7, CCNB1IP1, KLHL36, HECTD1, PSMA3, NME7, LMAN2L, YRDC, KRT7, FBXO34, TUBB, REPS1, THEM4, ANKMY1, HMG20B, TUSC3, RPS25, GNPTAB, CDKN1C, SCO1, RTN4, ADGRL1, C14orf39, NTMT1, FGGY, CDK5RAP2, ALDH1A1, DNAJC12, TRAPPC2, RER1, ZNF518A, SELENOS, TTC1, PNISR, EEA1, WSB1, IBTK, FAM204A, AFDN, FASTKD1, SUCO, RARA, CTCF, SRSF3, NOC2L, SPAG1, LONP2, RNF181, COA1, BCR, SEPTIN6, CEP131, MYH1, CHORDC1, TMED2, GSE1, TCF4, POMZP3, NBPF26, ZDHHC17, PTEN, TXLNA, SEC22B, EI24, UBA3, HSPA9, PREPL, NTNG2, AGPAT4, RAI14, EPB41L2, PES1, STK11, COX7A2L, HDGF, ZBTB47, TPM3, SLC15A3, DNAJC17, MEST, SLC12A2, PDIA6, ADAM12, AHNAK, SLC25A12, DPH6, PIK3C3, TBC1D22A, PIN4, PAK1, IGHMBP2, ATP6V1E1, SRGAP2C, PTPN11, HDAC9, SERPINF1, IDH1, ACADVL, OGT, DNASE1L1, NAMPT, RAN, SEPTIN11, COL18A1, NBPF8, SETD4, RBFOX2, FER, SPG21, CINP, XKR6, RCCD1, HNRNPA2B1, ARMH1, SUSD2, NOL3, IL13RA1, SLC20A1, DKK1, RDX, TMCO1, SRP14, TEP1, NDUFB5, RNASEH2B, NUP58, DST, DHPS, ZFAND6, MIB2, USP16, IL15, TRIP12, RPS18, MRPL27, XRCC5, SAP30BP, B3GALT4, EFEMP1, KMT2E, METTL21A, AP1S2, IGF2BP3, VAPB, FAAP20, COL4A1, TRA2A, CBS, SEMA4C, MACROH2A1, C11orf24, PHYKPL, RPAP1, DCAF10, STAU1, TLN2, LPIN1, USP48, UGGT2, LEMD2, LPGAT1, CTPS1, SPAG9, CTNNA1, DDB2, PPFIA1, ILKAP, EEIG1, MIF4GD, LSM8, MKLN1, KLF13, TTC31, ACKR4, DMAC2, DNAH14, BCKDK, PC, SRPK2, CDC73, PZP, ITPR3, MAP1A, MYL12A, TOX4, GTF3C3, CCNG2, IFT27, CFD, USP12, PDAP1, PHF21A, ASPH, BNC2, RBM24, EWSR1, CREM, BLVRB, XPO5, QTGAL, ABCA6, CLPTM1, EXO5, PHF19, LAMC1, STARD3NL, BCL2L13, TFAM, SET, KYNU, TTC17, ARG2, KIAA2013, FKRP, SF3B1, JCAD, CDK7, ATL2, LONRF1, TALDO1, SLC18A2, SYCP3, IQCK, CXCL16, MAT2B, MBNL1, MID1, CLIP4, IL13RA2, MAGOHB, FOXRED1, CALCOCO2, ENSA, CDC27, VGLL2, ATP11B, PCGF3, POLR2H, OCRL, TPBG, SCLT1, FGFR1OP2, ERGIC2, ARRDC3, TET1, MAP4K4, CMTR2, G6PD, MFAP4, COX6C, CTDP1, PCID2, CNDP2, STK10, ELOC, SRSF5, CBR4, IFI16, LRCH3, MRPL51, SYT6, ZNF227, CCDC50, MECP2, MAP4K3, KCNN3, C5orf63, SLC41A3, ELMOD3, HINT1, PPP5C, ENTPD6, TRNP1, NT5DC2, TUBA1A, RCAN2, LAMA2, GOLGA4, FBXO38, TIMCC, GADD45GIP1, ACOT1, PCMTD1, GLUL, SNRPD1, FKBP4, COL6A3, GART, RYK, MDFIC, CERS2, UNKL, LRP4, AIFM2, XBP1, DHX32, MLLT3, RNF144B, AOX1, BACE2, ERH, COL9A3, SAR1B, LSM14A, DLGAP4, RMC1, SCAND1, ZNF546, SEPTIN7, ME1, POLR1A, APOL2, TRMT44, BBIP1, P4HA2, CORO1C, HDAC8, KMT2C, ARMC6, SECISBP2L, NR3C1, PHF2, DIAPH2, LIFR, SNX13, PDE4D, GSN, PPFIBP2, TRAPPC12, EIF3B, POMGNT1, CAV3, ANKRD36, RNH1, MRPS25, TPM4, OXCT1, GTPBP4, RALB, LSM12, RPS6, LAP3, MIB1, WDR1, CUTA, POLR2I, ANKRD11, RSRC2, LRRC75A, FAM227B, NMT1, STAT3, PML, MRPL36, DDB1, AFMID, MYL11, EPC1, CNOT6L, SLC16A4, SQSTM1, NHSL1, CEP120, OLFM2, EMP3, RNF34

Column: supplemental_table_s5_ddac264.xlsx-DEXSeq_gp2-Table_S4_Results_of_DEXSeq_Analysis_in_group_2_gp2; supplemental_table_s5_ddac264.xlsx-DEXSeq_gp2-Unnamed_1
Caption: are potentially contributing to EDMD, given their functions. All results can be found in **Supplementary Material, Table S5**  Click here for additional data file
Genes (248): ZFYVE19, DMAC2, CDYL, TAGLN, PTGR1, ABCB8, DECR1, UBA52, NBPF8, LGALS1, HLA-A, RPL24, IAH1, COL9A3, ATG16L2, NDUFS5, GSTO1, YTHDC1, PLEKHA5, PNISR, RPL27, SLC8A1, SMG6, DYRK1A, GOLGA8B, PPP1CC, LY6K, GPX1, RUNX1, PML, GAPDH, SELENOW, IFIT1, CCDC80, RBM24, NBPF19, RPL7L1, GNAI2, PADI1, WASHC2C, MANF, NXPE3, COL19A1, TUBB2B, FGF1, USP14, SEC13, TUBB6, HINT1, DCLK1, MTCH1, MGLL, TM4SF1, NUP205, STK25, ERAP1, ARHGEF7, TPM1, ELN, ADORA2B, NBAS, CEP104, FDFT1, TGFBI, POMZP3, MAT2B, MYL1, CREBBP, TNNC2, PDE4DIP, APOOL, RPL37A, GTF2I, PYROXD1, LIPC, BSG, CAMSAP1, ROMO1, SPATA7, ZNF507, RNH1, CCNB1IP1, RPAIN, HSPH1, DEGS1, RCAN2, RBBP5, ITGB3BP, BHLHE40, C15orf40, PKN3, TP53I3, MRPL32, UBE2G2, VHL, NAP1L1, SEPTIN7, ATG10, INPP4A, PRPF40A, SIPA1L1, PKM, PPP2R1A, ARL6IP5, OXR1, ADAM17, ADPRM, SCO1, PSMD13, TBL2, MRS2, DHPS, DDX49, DBI, PIGF, MYL12A, FBLN2, AIFM2, PC, NTPCR, LIMD1, CCZ1, NR1H3, ZNF185, NBPF11, PRPF40B, TPST2, RNF144B, SNU13, GTPBP1, ARHGAP42, PHKB, PITRM1, HAGHL, CIRBP, DRAM2, CEP95, FGF14, KBTBD12, LMTK2, RERE, RPL31, TARBP1, LGALS3BP, FAT1, CDNF, VPS13C, ELMOD3, SLC4A2, MRAS, TIMP1, CD36, RGS7, TUBA1B, CNN2, POSTN, GPR137, AFAP1, SLC35F5, EEF1A1, NCAM1, SLC25A24, GATD3, CALR, RNF181, SPTAN1, IDH1, RPS6, CD99, ASAP1, TUBA1A, HNRNPR, ADPRHL1, IGHMBP2, TYW5, BCL2L13, SRSF10, EIF3F, AHNAK2, ZNF718, CFL2, SMARCA2, HGS, APPL2, LRPAP1, TXNIP, CAPN15, ZNF211, AFG3L2, TEP1, DES, GPNMB, CTSK, RHOBTB3, RBCK1, CANX, ACTC1, PHF20L1, NCAPD3, CCNL2, ATPAF1, COLEC12, TM6SF1, NPR3, SET, SRPK2, GET1, AK4, VAC14, FIS1, TMEM220, RABEP1, POLR1D, EPB41L4A, UACA, UQCRB, TUBA1C, CRIM1, VEPH1, CDA, MARCHF2, WARS1, RPS23, CFAP119, LAPTM4A, SCN5A, C12orf75, REPS1, ANXA2, ATP5F1B, DDX6, HERC1, ASPH, MT2A, ASAH1, RPL6, OLA1, ARHGAP12, SNX19, CNDP2, TPM3, TET1, ZNF880, EML6, SLC37A3, AK5, GOLGA8A, SMYD1

Column: supplemental_table_s5_ddac264.xlsx-ISA_G1-Table_S4_Results_of_isoformSwitchAnalyzer_Analysis_in_all_samples_G1
Caption: are potentially contributing to EDMD, given their functions. All results can be found in **Supplementary Material, Table S5**  Click here for additional data file
Genes (6): RPS4X, IL13RA2, RCAN2, EIF4A3, PQBP1, ZNF880

Column: supplemental_table_s5_ddac264.xlsx-ISA_gp1-Table_S4_Results_of_isoformSwitchAnalyzer_Analysis_in_group_1_gp1
Caption: are potentially contributing to EDMD, given their functions. All results can be found in **Supplementary Material, Table S5**  Click here for additional data file
Genes (165): TRIM4, UBE4B, PTK2B, CHRNB1, PTPRA, PDXP, CFB, RPS4Y1, ZNF821, SARM1, FERMT2, PLCB1, RRAS2, NRN1, TUBD1, VKORC1L1, DMAC2, PCGF5, SLC35B4, CORO1B, CLK1, FAM131A, SOCS7, BNC2, MGP, CMIP, AASS, ATMIN, BBS7, NOL12, GABPA, E2F5, IKBIP, CDK11B, ABCA9, SWT1, PIP5K1C, LRIG2, EML6, NOPCHAP1, OXCT1, MED27, SEPTIN6, HSD11B1, SYDE2, COL16A1, MAP1A, PGAP1, LPCAT2, KIAA1586, GRIA1, PDSS1, KCNIP3, FGF14, CAPN3, FAM174B, GSTM2, INO80C, ADAMTS9, PALM, DPY19L1, TMED2, SYNE3, GPX3, DEPP1, SNX25, MEST, RPS4X, AGO4, SSRP1, CYB5R2, EIF1AY, ZNF892, BNIP3L, ZNF584, PITPNA, FBLN1, ANKRD13B, SLC25A30, ZNF35, RAB4B, FSIP1, ANO4, TAS2R14, ZNF239, MYT1L, MAP3K5, SHISA9, WEE1, MYO5B, GSN, FAM219A, LBR, EFNA5, KCTD2, CERKL, EIF4A3, HIRA, SERPING1, PTGFR, TMEM182, KLHL5, SIK1, PTCHD4, WBP1L, DRAM2, RASSF1, SLF1, IGFBP3, BTBD7, GALNT15, CENPV, BRF2, TPCN2, CDYL, KDM5D, NEDD4, IL13RA2, FAM20A, GRB2, COL21A1, MAP4, NQO2, EMILIN2, NOTCH2NLR, MAGI3, ZNF880, IL33, USP9Y, SCG5, GRAMD2B, PTS, AOX1, NUDT6, MLLT3, RCAN2, ENG, C1orf105, HLA-B, SHISA5, PYGO1, ARF3, NDRG4, KIFC3, ALKBH4, DLL1, KRT7, FOXO3B, CREB3L1, CENPU, SRP68, ANKS6, MXRA7, PLTP, ZNF564, PDE5A, COLQ, SRR, TNS1, BTN2A1, TET2, UHRF1, PPP3CB, INPP5F, ZDHHC7

Column: supplemental_table_s5_ddac264.xlsx-ISA_gp2-Table_S4_Results_of_isoformSwitchAnalyzer_Analysis_in_group_2_gp2
Caption: are potentially contributing to EDMD, given their functions. All results can be found in **Supplementary Material, Table S5**  Click here for additional data file
Genes (13): DMAC2, SDHA, ZNF880, ANPEP, NUDT14, HLA-B, CLDN11, NDUFS5, GATAD2B, RCAN2, CHCHD10, HLA-A, FHL1

Column: supplemental_table_s5_ddac264.xlsx-ISA_gp3-Table_S4_Results_of_isoformSwitchAnalyzer_Analysis_in_group_3_gp3
Caption: are potentially contributing to EDMD, given their functions. All results can be found in **Supplementary Material, Table S5**  Click here for additional data file
Genes (308): FLNA, LAYN, PLPPR2, OSBPL3, SMN2, ZNF584, TPM3, IFITM2, TECR, MKNK2, BTBD6, PLAAT4, MYL6, MRPL13, TRIM4, RTL8A, ZDHHC13, TRDN, KDM8, CAV1, HSD17B6, ATL3, HMOX1, BNC2, ADAM15, TIMP2, ENOX1, SUMF1, IKBIP, LTBP1, GRPEL2, CREB3L1, TAF12, UNC50, PCBD2, SLC25A3, NRP1, EVC2, DRAM1, VEPH1, GNPNAT1, ATP11C, CFAP36, COL8A1, WDR74, RFC4, CLIP2, PRCP, CNPY2, SPTLC1, POMZP3, TEX9, ZNF568, NR2C1, REEP3, LASP1, ANGPTL4, OARD1, SRFBP1, STAG3, MTFMT, KCTD11, COPZ2, NEGR1, RPS24, HCFC1R1, TMEM119, USP5, GLIPR1, PRELID3A, RPS4X, WDR54, PSMG4, CCND2, EXOSC3, FERMT2, MINDY3, PFN2, TAS1R1, POGLUT3, HSD3B7, VWA8, SMYD3, ANKRD2, FBLN1, ZNF487, ZNF880, PTBP3, DOCK1, ASTN2, LEPR, SUPT3H, PCGF1, MAIP1, CFH, KLHL5, RTN4, MXRA7, CTTN, COL10A1, IFIT5, GCNT1, EXTL2, GNA12, KCTD21, TTC33, EPB41L3, ME2, ENSA, CPNE3, AGTPBP1, TMEM38A, LIPA, SFRP4, PCK2, AP1S2, SAYSD1, ARHGEF1, LY96, SLC49A3, CTSK, KANSL3, TPM4, SNX9, ARHGAP29, RIGI, RPP40, PSMB10, LENG8, IDH3B, GALNT15, MPZL1, ZNF2, HMGCL, SGPL1, TMED2, CTSC, TES, ATP10A, NIBAN1, SOCS6, MSRB3, FAP, OSMR, IL20RA, SLC9D1, DKK1, RPL22L1, ZC4H2, SLC9A9, GATAD2B, UCKL1, RPGR, ADPRHL1, PDE8A, ATG16L1, IFI35, MOV10, AP2A1, GLCE, NIPAL2, FAM219A, CROCC, SEPTIN6, PPP3CA, TWF2, AGPAT4, SOAT1, CASP4, GGCX, ZNF468, ULK3, GFPT1, FAM13A, ABHD14B, COL12A1, ENO1, MIER1, PIGC, CLK1, MAP4, CCZ1, P3H1, CTSO, CYB561A3, CPEB1, RPS2, KCNE4, TAPBPL, IRF1, MIPEP, POGLUT1, GRIA1, ZNF432, FUZ, SIAE, PAMR1, MAN2B2, SPTLC3, SIK1, LAMA4, ZBTB7B, INPP5B, ARSB, ATG4A, AP2B1, NUBP2, CCPG1, ARSA, HMGN3, SLC20A1, SEH1L, GLMP, GNE, MYOM2, NDRG4, PGM2, DRAM2, TMTC3, EFHC1, DGUOK, CHERP, C4orf33, LMNB2, RHBDD2, RECK, DHRS4, TBC1D4, NECAP2, SLC43A2, TYMP, PMM2, RPS9, EPN2, FHOD3, HECW2, XAF1, CRTAP, TMOD3, BCAT2, STAU1, CAST, PAPOLG, PDIA5, DTYMK, TBC1D2B, NTM, TMEM45A, XIRP2, THTPA, SLC16A7, BHMT2, UAP1, SNAPC2, TMEM140, ASPH, MAP3K2, MCFD2, HOXC10, CPQ, TKT, ADAMTS12, NFE2L3, SAT1, CLN5, CNPY4, MIDN, SLC10A7, ANXA7, SAMD5, FICD, PLAUR, TWF1, TOLLIP, CERK, DGKA, RCAN1, HES4, FGF1, PYROXD2, LRRC27, ZNF277, PDS5B, ATG13, ZNF486, PHC2, LPIN1, GALNS, TMEM87B, WASHC2C, DPYSL3, FBXO8, ENG, SERPINE2, COLQ, TXNL1, ENTPD7, TAF6L, TNFAIP8, TMEM62, P4HA3, CTHRC1, ALG1, TOR1B, MAP4K5, UBE4B, NEDD4, MYOF

Column: supplemental_table_s4_ddac264.xlsx-Table_S4-Unnamed_1
Caption: group including half of the patients, and as much as 95 in group 3 (**Supplementary Material, Table S4**)  Click here for additional data file
Genes (18): PPP3CB, DMAC2, FERMT2, GSN, ZNF880, CENPV, SYNE3, PTK2B, EML6, PTS, CLK1, PALM, TMED2, KIFC3, TNS1, BNC2, SLMAP, ZDHHC7

Column: supplemental_table_s4_ddac264.xlsx-Table_S4-Unnamed_3
Caption: group including half of the patients, and as much as 95 in group 3 (**Supplementary Material, Table S4**)  Click here for additional data file
Genes (95): ARHGEF1, PSMG4, FHOD3, ANXA7, TPM4, XIRP2, RPL22L1, USP5, BNC2, MXRA7, REEP3, IDH3B, CAST, MSRB3, COPZ2, POMZP3, POGLUT1, TBC1D4, RECK, SLMAP, TMEM87B, CFH, NR2C1, BCAT2, HCFC1R1, UNC50, RPGR, ATG13, MOV10, UAP1, EVC2, RTN4, ATG4A, LTBP1, RPS24, STAU1, CLK1, FERMT2, ARSA, ULK3, DRAM2, TAF12, AP2A1, SLC9D1, LPIN1, ZNF568, COL8A1, MCFD2, COL12A1, GFPT1, NECAP2, LAMA4, UBE4B, PTBP3, AP1S2, CLIP2, TMED2, ZNF880, NUBP2, EPB41L3, MINDY3, RHBDD2, TAS1R1, FAM13A, ATG16L1, SEH1L, OSBPL3, TKT, PLAAT4, GGCX, TPM3, DRAM1, MKNK2, AGTPBP1, NEDD4, HSD3B7, DHRS4, CNPY4, FLNA, HMGN3, DOCK1, IKBIP, RPS9, ASPH, NTM, FBXO8, SLC20A1, P3H1, WASHC2C, ENO1, PPP3CA, KANSL3, CTTN, MAP4, PDE8A

Column: ddac264.nxml--Gene
Caption: to adult life and associated pathology ranging from no reported contractures to rigid spine (**Table 1**)  Patients and controls used in this study. List of patients and controls including gene, mutation, age at biopsy, age of onset, sex, creatine kinase (CK) levels, clinical features and the muscle groups from whence biopsies were obtained. Note that the normal range for CK levels is 25–200 U/lControlTMEM214PLPP7SUN1SYNE1EMDFHL1LMNAUnknown
Genes (7): TMEM214, FHL1, SYNE1, SUN1, LMNA, EMD, PLPP7
